Paper: PMC8047323
Gene lists read by software from the paper's tables and supplementary files (Rummagene). Names were converted to human gene symbols, whatever the organism studied; row order is not kept.

Column: Table_1.xlsx-FC_LPS_T24_Vs_LPS_T0_P_0_05_FC-GeneSymbol
Caption: genes significantly modulated with an FDR <0.05 and a FC>2 ( Figure 6A , **Supplementary Table 1**)  Click here for additional data file
Genes (325): ABCA1, ABCA3, ABLIM1, ABR, ABTB2, ACOX1, ACP5, ACRBP, ACTN1, ADA2, ADD3, ADIPOR2, AHCYL1, AKAP13, ANP32E, ANTXR2, APH1B, ARF3, ARF4, ARG1, ARL6IP5, ATF7IP, ATG16L2, ATOSA, ATP2C1, ATP5IF1, AURKB, AZIN1, BCL11B, BCL2L11, BCR, BEX1, BICRAL, BIN1, BIRC5, BLTP1, BORCS6, BORCS8, BST2, CALM2, CALM3, CALR, CAMK2D, CASP1, CBX6, CCDC69, CCHCR1, CCL2, CCNB1, CCPG1, CD46, CD79A, CD82, CDC25C, CDCA3, CDHR4, CDK1, CDKN3, CDO1, CEBPD, CENPN, CEP152, CFB, CFLAR, CHEK1, CHI3L1, CILK1, CIZ1, CKM, COPA, COX7A1, CSN2, CTLA4, CTSF, CXCL16, CYBRD1, CYP51A1, DAPL1, DDI2, DDX18, DDX39B, DEF6, DENND4B, DERA, DHX32, DLG3, DLGAP5, DMTN, DNAJC14, DOCK9, DOK1, DRAM1, DSTN, DUS2, E2F8, EDEM1, EEF1A1, EHMT2, EIF4E, ELOC, ESYT2, EZH1, F5, FABP5, FAM89A, FBXO32, FCGR2B, FLOT1, FOLR1, FOXM1, FUCA1, G2E3, GAA, GATA2, GATA3, GBA1, GBP1, GBP2, GIT2, GLUL, GNAI2, GON4L, GPSM3, GPX7, GSN, GSR, GZMB, H2AZ1, HBB, HBZ, HERC1, HEXA, HMBS, HMGCR, HOMER2, HOPX, HPS3, HSPA5, HSPH1, IFIT1, IFRD2, IGFBP6, INPP5A, INPP5B, IRF2BPL, ISG15, ITGB2, ITGB4, ITGB5, ITGB7, ITM2A, ITM2B, IVD, IVNS1ABP, KCNA5, KCTD20, KHDC4, KIF4A, KLF12, KLHDC2, KPNA2, LAG3, LAMP2, LEF1, LGALS3, LGALS8, LRRC59, LRRK2, LTF, LY86, LY9, LYSMD2, MAN2A2, MAP2K6, MAP3K1, MAP3K3, MARCHF5, MCUR1, MEF2A, MELK, MGP, MGRN1, MIMS2, MINDY1, MINPP1, MLLT6, MMAB, MMP14, MND1, MPEG1, MSC, MT1A, MTCH1, MTFP1, MTG2, MTMR14, MYLIP, NALF2, NCOA4, NECAP2, NFATC3, NFATC4, NFE2L3, NME4, NPRL2, NSMAF, NUF2, OASL, ODAD1, OPRL1, P2RY10, PABPN1, PATZ1, PBK, PEA15, PECAM1, PHF2, PIK3C2B, PIM1, PKIG, PLEKHO1, PLXND1, PNISR, PPA1, PPP1R3D, PRC1, PRDM1, PRDX2, PRR14L, PRXL2A, PRXL2B, PSTPIP1, PTCH1, PTGES3, PTPN6, PYCR1, PYGO2, RAD51, RAD51AP1, RAMP2, RASA3, RASGEF1A, RCBTB2, RCSD1, RECQL4, RETN, RFLNB, RGL2, RGS10, RGS12, RGS14, RMI2, RUNX3, S100A10, S100A12, S100A8, S100A9, SCAP, SDC2, SEC62, SELL, SEPTIN3, SERPINB10, SERPINF1, SGO1, SH2B1, SIT1, SKI, SLC22A17, SLC30A5, SLC37A1, SLC46A2, SLC75A1, SLC9A7, SMAP2, SMUG1, SNX12, SOCS3, SPAG5, SPMIP8, SQLE, SRPX2, SRSF6, SSH1, STAT3, STAT5B, STEAP3, SUFU, SUV39H2, TAB1, TBC1D22A, TCEANC, THY1, TIAM1, TIMP1, TIPE2, TLR1, TLR6, TMBIM6, TMEM86B, TNFRSF1B, TNFSF13, TNRC6A, TPM2, TRAF3IP3, TRPM4, TSPAN33, TTC13, UBD, USP14, USP30, VCL, VIM, WDFY2, WDFY4, XCL1, YWHAB, ZBTB10, ZDHHC15, ZDHHC8, ZNF251, ZNF467, ZNF512, ZSWIM8, ZYX

Column: Table_2.xlsx-LPS_PMMA_T24-GeneSymbol
Caption: significantly modulated with an FDR <0.05 and a FC >2 ( Figure 6B , **Supplementary Table 2**)  Click here for additional data file
Genes (354): ABTB2, ACACB, ACBD5, ACE, ACO1, ACSL4, ACTA1, ACTA2, ACTG1, ACTR3, ACVR2A, ADA2, ADAM15, ADAP1, ADGRE3, ADORA2A, ALDH1L2, ALDH2, ALOX5AP, ANG, ANK1, ANKRD22, ANO10, ANP32E, ANXA1, ANXA11, AP5M1, APH1A, APH1B, APOA2, AQP5, ARG1, ARG2, ARL4A, ARPC2, ARRDC4, ASAH1, ASAP3, ASXL1, ATP4B, ATP6V0E1, ATP8B4, ATP9A, AZIN2, B3GALT4, B4GALT1, BCAT1, BLCAP, BLTP3B, BMAL1, BTRC, C1QTNF2, C4BPA, C5, C5AR1, CAPN3, CAST, CBLB, CCER1, CCL5, CCPG1, CCR1, CD164, CD2, CD3D, CD52, CD9, CDC42SE1, CDHR4, CEBPD, CFL2, CHI3L1, CHIC2, CHP1, CIDEB, CKM, CLDN2, CLEC5A, CNR2, COP1, COPS6, COPS7A, CXCL13, CXCL9, CXCR6, CYB5A, CYBB, CYBRD1, CYP19A1, DBNL, DCAF6, DCSTAMP, DCUN1D1, DENND1B, DIXDC1, DLG3, DNAJC12, DNAJC14, DNAJC19, DPY19L4, DPYD, DSTN, DUOX2, EAPP, EIF4G1, EMC3, EN2, EOGT, ERLIN2, ESR1, ETS2, F10, F5, FABP5, FABP6, FAM20A, FCER1G, FCN1, FES, FHL1, FLOT1, FNIP1, FOLR1, FRRS1, FSD1L, FUCA1, GAA, GADD45A, GAPDH, GATA2, GBP1, GGT1, GNA11, GPCPD1, GPD2, GPI, GPSM3, GRAMD1B, GRK7, GSN, GSR, GZMB, HADHA, HCLS1, HFE, HIVEP1, HMGB2, HOPX, HPSE, HSD11B1, HSPB2, HSPB8, IARS1, ICAM3, ID2, IFIT1, IFNAR2, IFNGR1, IGF2, IL12B, IL13RA1, IL4I1, IL6ST, INPP4A, INPP5A, ITGB2, ITM2A, ITM2B, JPH4, KBTBD7, KCNJ2, KDM5B, KHK, KIAA1671, KIF13A, KLF1, KLF7, LAMP1, LCN2, LGALS3, LGALS7, LPIN1, LRG1, LRP10, LRRK2, LTF, M6PR, MACO1, MAN2A2, MAP3K1, MBOAT7, MBP, MED6, MEDAG, MEGF9, MESP1, METTL9, MGST1, MIGA2, MMP9, MORN3, MSL1, MSRB1, MT1A, MYBPH, MYD88, MYEF2, MYL6, NCF1, NCF2, NCOA2, NDUFB8, NEUROD4, NFATC4, NFKBIA, NHLRC2, NREP, NUMB, OAZ2, OLIG1, OPRL1, OSTF1, OXR1, PABPC1, PABPC1L, PAPOLA, PDZD8, PDZK1, PGAP3, PGD, PGK1, PHYH, PIK3CG, PLEKHO2, PMAIP1, PNPLA4, POLH, POU3F2, PPP1CB, PPP1R3D, PPP2CA, PSD, PSEN1, PSTPIP1, PTK7, PTPRJ, PYGL, RAB11FIP5, RAB1A, RASGEF1A, RBM47, RBM6, RBMX, RECQL4, RFTN1, RGS1, RGS10, RIPK3, RNASE4, RNASE6, RNF169, RNF185, RPIA, S100A11, S100A12, S100A16, S100A8, S100A9, SAG, SDHD, SDR42E1, SEC61A1, SELL, SELP, SEMA3B, SEPHS2, SERPINB1, SERPINB9, SGCA, SIRPA, SLC19A1, SLC25A44, SLC28A2, SLC31A2, SLC35A5, SLC7A7, SORBS3, SPARCL1, SPI1, SPOPL, SPRY2, SRRM2, SSH1, STAT2, STEAP3, STX1A, STX2, SUGCT, SULT1A3, SUMO1, SYAP1, TADA3, TALDO1, TBX21, TBXAS1, TCEAL2, TENT5A, TGFA, TGFBI, TGM1, THY1, TIAM1, TIMP2, TIPE2, TKT, TLR2, TLR8, TM6SF1, TMBIM6, TMCC1, TMEM87A, TMSB4X, TNF, TNFAIP3, TNNI2, TOX, TPM1, TPRG1L, TREM1, TRNP1, TRPM4, TSPAN4, TSPO, TTC13, TTF2, TYROBP, UAP1, UBD, UBTD1, VCL, VIM, VNN2, VPS26B, VSIG4, VTCN1, WAS, WDFY3, WDR11, XCL1, ZDHHC15, ZFAND5, ZNF467, ZSCAN29, ZYX

Column: Table_4.xlsx-Venn_130_genes-GeneSymbol
Caption: Click here for additional data file
Genes (59): ABTB2, ADA2, ANP32E, APH1B, ARG1, CCPG1, CDHR4, CEBPD, CHI3L1, CKM, DNAJC14, DSTN, F5, FABP5, FLOT1, FOLR1, FUCA1, GAA, GATA2, GBP1, GPSM3, GSN, GSR, GZMB, IFIT1, INPP5A, ITGB2, ITM2A, ITM2B, LGALS3, LRRK2, LTF, MAN2A2, MAP3K1, MT1A, NFATC4, OPRL1, PPP1R3D, PSTPIP1, RASGEF1A, RECQL4, RGS10, S100A12, S100A8, S100A9, SELL, SSH1, STEAP3, THY1, TIAM1, TIPE2, TRPM4, TTC13, UBD, VIM, XCL1, ZDHHC15, ZNF467, ZYX

Column: Table_3.xlsx-Venn_581_LPS_T24_vs_LPS_T0-GeneSymbol
Caption: were modulated by LPS even in presence of PMMA treatment ( Figure 6D and **Supplementary Tables 3–5**)  Click here for additional data file
Genes (275): ABCA1, ABCA3, ABLIM1, ABR, ACOX1, ACP5, ACRBP, ACTN1, ADD3, ADIPOR2, AHCYL1, AKAP13, ANP32E, ANTXR2, ARF3, ARF4, ARL6IP5, ATF7IP, ATG16L2, ATOSA, ATP2C1, ATP5IF1, AURKB, AZIN1, BCL11B, BCL2L11, BCR, BEX1, BICRAL, BIN1, BIRC5, BLTP1, BORCS6, BORCS8, BST2, CALM2, CALM3, CALR, CAMK2D, CASP1, CBX6, CCDC69, CCHCR1, CCL2, CCNB1, CCPG1, CD46, CD79A, CD82, CDC25C, CDCA3, CDK1, CDKN3, CDO1, CENPN, CEP152, CFB, CFLAR, CHEK1, CILK1, CIZ1, COPA, COX7A1, CSN2, CTLA4, CTSF, CXCL16, CYBRD1, CYP51A1, DAPL1, DDI2, DDX18, DDX39B, DEF6, DENND4B, DERA, DHX32, DLG3, DLGAP5, DMTN, DOCK9, DOK1, DRAM1, DSTN, DUS2, E2F8, EDEM1, EEF1A1, EHMT2, EIF4E, ELOC, ESYT2, EZH1, FABP5, FAM89A, FBXO32, FCGR2B, FOXM1, G2E3, GATA3, GBA1, GBP2, GIT2, GLUL, GNAI2, GON4L, GPX7, H2AZ1, HBB, HBZ, HERC1, HEXA, HMBS, HMGCR, HOMER2, HOPX, HPS3, HSPA5, HSPH1, IFRD2, IGFBP6, INPP5A, INPP5B, IRF2BPL, ISG15, ITGB4, ITGB5, ITGB7, ITM2B, IVD, IVNS1ABP, KCNA5, KCTD20, KHDC4, KIF4A, KLF12, KLHDC2, KPNA2, LAG3, LAMP2, LEF1, LGALS8, LRRC59, LRRK2, LY86, LY9, LYSMD2, MAP2K6, MAP3K3, MARCHF5, MCUR1, MEF2A, MELK, MGP, MGRN1, MIMS2, MINDY1, MINPP1, MLLT6, MMAB, MMP14, MND1, MPEG1, MSC, MTCH1, MTFP1, MTG2, MTMR14, MYLIP, NALF2, NCOA4, NECAP2, NFATC3, NFE2L3, NME4, NPRL2, NSMAF, NUF2, OASL, ODAD1, P2RY10, PABPN1, PATZ1, PBK, PEA15, PECAM1, PHF2, PIK3C2B, PIM1, PKIG, PLEKHO1, PLXND1, PNISR, PPA1, PRC1, PRDM1, PRDX2, PRR14L, PRXL2A, PRXL2B, PTCH1, PTGES3, PTPN6, PYCR1, PYGO2, RAD51, RAD51AP1, RAMP2, RASA3, RCBTB2, RCSD1, RETN, RFLNB, RGL2, RGS12, RGS14, RMI2, RUNX3, S100A10, SCAP, SDC2, SEC62, SEPTIN3, SERPINB10, SERPINF1, SGO1, SH2B1, SIT1, SKI, SLC22A17, SLC30A5, SLC37A1, SLC46A2, SLC75A1, SLC9A7, SMAP2, SMUG1, SNX12, SOCS3, SPAG5, SPMIP8, SQLE, SRPX2, SRSF6, STAT3, STAT5B, SUFU, SUV39H2, TAB1, TBC1D22A, TCEANC, TIAM1, TIMP1, TLR1, TLR6, TMBIM6, TMEM86B, TNFRSF1B, TNFSF13, TNRC6A, TPM2, TRAF3IP3, TSPAN33, USP14, USP30, VCL, WDFY2, WDFY4, XCL1, YWHAB, ZBTB10, ZDHHC8, ZNF251, ZNF512, ZSWIM8
